Paper: PMC3428042
Source: Rummagene, which extracts columns of genes from supplementary tables. Genes are given as human symbols even where the study used another organism, and not in the table's order.

Column: v1.xml-Table_1-Gene
Genes (6): ERCC2, ERCC5, XRCC2, RAD23B, XPC, ERCC4
